Source: Rummagene, which extracts columns of genes from supplementary tables. Genes are given as human symbols even where the study used another organism, and not in the table's order.

Genes (33): KRAS, B3GAT1, HERC6, CD81, ATP6V1G1, ADAMTS2, ATP6V0C, JAK2, ATP6V0B, ROGDI, LYPLA2, NXT2, S100A10, COX5A, ATP6V0A1, CHSY1, ATP6V1B2, HAPSTR1, NCBP3, TBC1D1, GP1BB, EIF2AK2, PPP1R12C, MINK1, GABBR1, USP46, BICC1, SLC35A1, CLK3, ATP6AP2, FHIT, CRHR1, ATP6AP1
Column: NIHMS961948-supplement-3.xlsx-Identical-Table_S2_Comparison_of_Host_Factors_Identified_by_the_GeCKO_Screen_versus_Other_Genome-Wide_Screens
Caption: that 33 of the 453 hits were also identified in previous screens (Figure 1D; **Table S2**)

Genes (5): ATP6V1G1, ATP6AP1, ATP6V0B, SLC35A1, CLK3
Column: NIHMS961948-supplement-3.xlsx-Identical-Unnamed_1
Caption: that 33 of the 453 hits were also identified in previous screens (Figure 1D; **Table S2**)

Genes (5): ATP6V0C, ATP6AP2, ATP6AP1, CD81, ATP6V1B2
Column: NIHMS961948-supplement-3.xlsx-Identical-Unnamed_2
Caption: that 33 of the 453 hits were also identified in previous screens (Figure 1D; **Table S2**)

Genes (16): PPP1R12C, GABBR1, ATP6AP2, ADAMTS2, TBC1D1, HAPSTR1, ATP6AP1, ATP6V0C, ROGDI, ATP6V0B, ATP6V1B2, MINK1, CRHR1, EIF2AK2, JAK2, CD81
Column: NIHMS961948-supplement-3.xlsx-Identical-Unnamed_3
Caption: that 33 of the 453 hits were also identified in previous screens (Figure 1D; **Table S2**)

Genes (5): BICC1, ATP6AP1, ATP6V0C, NXT2, KRAS
Column: NIHMS961948-supplement-3.xlsx-Identical-Unnamed_5
Caption: that 33 of the 453 hits were also identified in previous screens (Figure 1D; **Table S2**)

Genes (5): TBC1D1, CHSY1, LYPLA2, ATP6V0A1, GP1BB
Column: NIHMS961948-supplement-3.xlsx-Identical-Unnamed_8
Caption: that 33 of the 453 hits were also identified in previous screens (Figure 1D; **Table S2**)

Genes (416): PSMG2, VWA8, H4C1, B4GALNT4, GRM8, NOMO3, COMMD6, UBXN7, TMF1, FURIN, IFNL4, ZNF705B, S100Z, VMA21, TRIM23, MAGEF1, GRID2IP, LLPH, KHDRBS1, C6orf15, H4C8, KIAA1328, SLC1A7, USH1G, CXCL2, ZNF23, RGS13, OR8D2, C16orf86, DUSP12, PSG11, WDR54, FASTKD2, ATG101, TMPRSS11F, SIRT6, PCLAF, CMAS, LRFN4, LIG3, MIEF2, TPCN1, SPATA31A3, CCDC169, KLHDC7A, ALK, PRAC1, MT1M, KRTAP1-4, SDCCAG8, OR51B6, ZNF280B, PHLDA2, GRAMD2A, MAPK1, CAV1, SQOR, ZKSCAN3, GTF2A1L, ONECUT2, PKD1L3, MSL2, ATF1, PAK4, DPM2, FST, THYN1, SFMBT1, RAMAC, KCNB2, IL13, MED23, AHSA1, PLEK, UNC50, KISS1, PLPBP, TANK, CREB3L1, ALG5, CCDC51, OR9K2, NAA35, ZFYVE27, DIS3L, DNASE1L3, EP400, FOLR1, PRY2, RAB26, TAS2R9, PLBD2, ZNF417, EZH1, ZNF616, STX1B, OR2J3, ACADSB, KANK1, BCL2A1, SMIM18, IFIT1, ASTE1, PDE1B, PRDM11, LAIR2, CGA, INSIG1, PRR5L, LCE3A, JDP2, TBCA, OR14C36, ARMC2, GANAB, C2CD4C, TRIM35, NSUN3, RPUSD1, LEMD2, NOMO1, FOXK1, HSDL2, KLHL10, MIGA1, ALDH8A1, MMP24, AJAP1, LEMD1, DOCK8, NKAIN1, BORA, CPA6, RASGEF1B, THEM4, PACSIN1, PGAM2, MSANTD4, GALNT17, EXOC4, MRPL16, PPP1R14B, PAK6, NPDC1, DEFB128, CDHR2, PLAC8L1, MMGT1, CS, TMTC4, VPS8, EMP2, FBXO31, APOB, C4orf17, ABCG1, CCN2, IRX3, CIC, HS3ST6, TMEM235, KCNK5, TMEM176A, ZNF510, HARS2, LCE4A, CCDC92, SOCS3, ESRP1, CCDC157, GTF2H2C_2, FHDC1, SNCB, RBMS1, ZNF8, DNAJC16, ORMDL2, PDGFC, STXBP4, OR2T8, GADD45A, FOXI2, BNC2, GLIPR1, PRY, FAM167A, SLC35A2, ZNF875, AGFG2, H4C7, CCL3L3, CPS1, DRC9, G3BP2, ALG3, VPS11, CLEC14A, OR5AU1, SHC3, CD8B, CHD8, NEUROD2, HACD4, MACF1, ZNF287, LZIC, PCDHB3, FOXO3, SDR39U1, REXO2, TRPV3, PLEKHB1, PRR9, CCT6B, UBE2J2, OR9I1, SLC15A4, MIPEP, HSD11B1L, TSSK1B, ZNF334, TNRC6B, ARAP1, CYB561A3, NFE2L3, MCRIP1, ERP29, PNPLA8, FAM217A, PPIC, GLRA3, TMEM71, ZNF667, ADCY1, COMMD7, IL3, IGSF5, KPNA7, VMA12, PAK1, CDK20, STAT3, KCNH7, KLC4, APOBR, IQCB1, PARP10, RNF10, ADGRD1, DCAF8, SNX21, LHFPL1, RABGGTA, FMNL3, JAG1, PROKR2, POLR1B, VMA22, PRKCZ, EMX1, GDF11, PSMB9, OSBPL10, HADH, LEPROTL1, PRR7, ASPHD1, COL15A1, DTD1, MED12, POLM, PCP4, OPALIN, FAM216A, VAV3, SUPT20H, DOK5, PTAR1, EDF1, DNAAF3, DCUN1D4, TUBAL3, ZFAND2B, JTB, OR2T1, CBX6, MSX1, NUDT16, ATP7B, RECQL4, DNAJB7, RIPOR3, MND1, MATCAP1, PTPRR, UPK3BL1, PZP, FRMPD1, PIAS3, CDKL1, RIT2, PRICKLE3, UPF3B, BCL6, KRTAP6-3, OTUD1, AFG2B, PIWIL3, BCL9L, IER2, LGI3, SLC9B2, FAM131B, CHKA, TSPAN7, CRYZL1, OCIAD2, OR6M1, C1QTNF9B, S100A2, SHISA2, CSGALNACT2, USP17L10, TSPAN16, ZG16B, OR2T2, POC1A, HTR2C, NKAPL, ATP6V1H, BLM, CMC4, XKR8, WDR7, YPEL2, LRRC8A, TRIM77, LRIT1, CASQ2, POLD4, HSPA1L, PLIN4, BMX, TAF1A, MAPK8, DUSP10, DIP2C, KLHDC7B, TM2D3, IQCF5, LOX, IQUB, C8orf33, DHX38, SAA2-SAA4, FAM170B, TRIM49, ITGA11, CXCL5, NOMO2, KCNV1, AACS, IGF2BP1, EBF3, RPL41, UQCR11, CARF, MAPK1IP1L, A4GALT, PRKN, MBD3L1, DNAH2, MICOS13, TMEM18, EMC6, S1PR5, GNE, KLHL8, SEPTIN6, RBM44, TSFM, GOLGB1, HNF1A, FCHSD2, PLPPR2, TMED9, COL27A1, YTHDF2, CD226, APTX, USB1, OR4K13, DEFB127, PIGN, ACTL7A, TBC1D28, RBM47, OR2A5, BTRC, ABL2, POLDIP2, PRKG1, FAM185A, LY86, BNIP3L, SLC25A27, SLFNL1, FLRT2, MCF2L, ATF3, CCL3L1, F7, SACK1G, CEP350, ZNF445, FER
Column: NIHMS961948-supplement-3.xlsx-Unique-CRISPR_420
Caption: that 33 of the 453 hits were also identified in previous screens (Figure 1D; **Table S2**)

Genes (6): TRIM23, PIAS3, PIGN, SLC35A1, JAK2, C2CD4C
Column: NIHMS961948-supplement-6.xlsx-Off_Target-Table_S6_List_of_Potential_Off-Target_Sites_for_sgRNAs_Used_in_the_Generation_of_Clonal_CRISPR_KO_Cells
Caption: analyzed the sgRNA sequences for potential complementarity in the exons of the human genome (**Table S6**)

Genes (77): NOS2, CDH20, NDUFS1, AGMO, KIF2A, ABCC8, PHF19, ARHGEF18, SLC23A2, OCLN, COL4A5, KIAA1549L, OSBPL3, SYNE1, SPATA31E1, TRMT44, SYT15, PTPN9, DYDC2, CHRDL1, FCSK, OR4D6, NR1D1, IGFN1, ARID3A, ATF2, SH3PXD2A, PRKCG, MYO16, UBR7, ALS2, UAP1L1, NAV2, CNKSR1, TMEM165, TMEM151B, KCNJ18, TMOD1, BIVM, TENT5B, TOP2B, NLRP2, LMAN2L, SPTBN4, ZNF622, NR1I2, DNAH1, RIPOR3, EDRF1, CEP350, SDCBP2, FBN1, NKTR, GRM6, LIPN, UBE2D1, ZC3H8, SEC16B, MORC2, SETD2, TGFB2, CREB1, PSME3IP1, ODF2L, UTP25, MBOAT1, ITPR2, LRRC74A, MARCHF11, AKNAD1, PCNT, DUOX2, SLC8A3, EOGT, SCN3B, PLCG2, AURKA
Column: NIHMS961948-supplement-6.xlsx-Off_Target-Unnamed_5
Caption: analyzed the sgRNA sequences for potential complementarity in the exons of the human genome (**Table S6**)

Genes (1499): SLC25A43, RYBP, OBI1, SEC24C, GAREM2, MBP, LOX, KBTBD7, SHISA2, COL5A1, MORF4L2, TOM1, LRRC70, SCRT1, INTU, ZC2HC1B, AFG2B, RPL18A, LIPA, TNFRSF9, DQX1, LRRC8A, P2RX2, OR10J1, NIF3L1, MVP, AKAP5, PTGER3, ICAM3, PHC2, SMIM43, RAB26, TTC4, RGL3, TMEM161B, PANX3, RSPH6A, OR2K2, OR13D1, LPAR6, TCEAL5, BMP15, LRP2, YIPF2, PRR5L, GRK3, MAP1LC3A, TRPM6, MAGEA1, CLN8, CPA6, LUC7L, HAUS2, MIEF2, USP17L2, ZNF334, CD14, HERC6, GCNA, ENTHD1, CPED1, CCDC47, KHSRP, TMEM18, DDX27, ARHGEF9, CASQ2, AJAP1, SMARCB1, CD40LG, MYO1E, RUFY2, LYPLA2, SRA1, PHYKPL, PRKACA, KLF8, ZNF157, ACSM3, HLA-DOB, P4HTM, SIGLEC8, VTI1A, DLD, GMPR2, GAD1, FLNC, RAPGEF5, FAM24B, SUCLA2, MAGEF1, SCN3B, DPY19L1, PHLDA2, UTP14C, LRG1, SHROOM2, DISC1, TXNDC9, LYZ, AP3D1, SEPTIN10, TRPM5, ZNF366, SLC15A4, NUMBL, CRP, CALU, VPS8, PPWD1, GRIPAP1, RBM12B, CDC27, HARS2, TBC1D10C, ANK3, HMGN4, SAMHD1, GPR62, ARFGAP1, PPP1R14B, GABPB2, PRR7, CISH, KHDC1, GDPD5, MT1M, OR9G1, KRTAP6-3, EMC3, ZNF563, CPS1, CD226, ETV6, DLX5, CFHR5, GPR4, RGS13, CERS5, CFHR3, MRPL46, CRYGN, ANKRD37, RCAN2, LRRC58, TMTC4, USP22, KCNE5, ZSCAN1, VMA12, PSMB9, MBLAC1, SLC25A18, GTF2A1L, SLC35G5, ABCC5, ZCCHC24, IFI27L1, TESMIN, TM2D3, GCKR, UBE2U, TNFRSF4, POFUT3, SGK2, TMEM236, MYO7A, SLC33A1, PLPBP, WDR49, CHPF, EMC6, TBCA, BRAF, SIRPB2, SEMA3G, HEXIM2, FGA, KRTAP6-1, NOD2, CPA1, NUCB1, ZBTB34, QSER1, OR52B2, PITPNM1, EPYC, CNNM1, SNW1, KLHDC7B, ZNF23, CALB1, CCDC51, PCDHB3, PCDHB4, IL7R, GZMB, PABIR2, ZFP36, FRS2, MEP1B, PMCH, DERL1, SLC49A4, SERPINE2, GOLT1A, KCNA10, FBXO31, CLDN24, BPNT2, CTXN2, TRNP1, LAMB1, TMEM160, TMEM53, TIMM10B, FNDC3B, IL3, GPRASP2, SHKBP1, CCN5, TECRL, ZNF510, TREML4, ZNF419, PLBD2, MSANTD3-TMEFF1, FAM76A, VGF, PRKN, KLHDC7A, SLFNL1, SDHC, PRDM11, ZFAND2B, MRPL16, MGAT5, ZNF564, PTPRR, UBE2E1, ZNF536, CDHR2, DNAAF3, DNAJC16, RBM44, IRX3, USP32, ARMCX2, POLD4, MYBPHL, JADE3, OR4K17, FFAR4, RAD21L1, HACD4, CHGB, IL12B, F2RL3, VPS11, LRRC46, BTN3A3, ABCD2, ESRP1, OR2W1, PRRG2, PLXNA4, VMA22, CHSY1, SMAD9, EGR4, RAB27A, PTER, NACC1, KDM1B, FLRT2, BLK, CCDC148, KRTAP10-5, SIRPD, ARHGEF10L, SLC7A8, MCRIP1, LHCGR, TFAP4, AARS1, FOXK1, SMIM7, RAB7A, ASPHD1, CRYZL1, LRIG3, ENPEP, MECOM, UBE2S, VSIG2, POLM, RIPOR3, OR52H1, ASF1B, PACSIN1, RARRES2, FGF9, BBOF1, SEMA6D, PRIM2, TP53, NAGPA, PTGIR, ABITRAM, UNC13D, NCKAP5, HAVCR2, PBRM1, CGGBP1, RNF148, LMNTD1, IFNL4, ACRV1, APOBR, STPG4, DEFB128, DNAH6, TTC7B, VN1R2, RNASE1, NKAIN3, CETN3, GPAM, SPON1, NPDC1, PRAM1, BRWD3, PARD6B, DGKH, C19orf38, IFNL1, RFX2, SMIM12, MCF2L, CYP26B1, IQSEC2, DEFA5, PSG11, ARHGEF2, DCAF8, WDPCP, LCE4A, SLC4A4, PCDHGB1, GRID2IP, USB1, GIN1, OLIG3, IQCF6, GALNT4, S100A8, FAM170B, CA3, SSX7, FGF8, PCBP3, RABL6, ADPRS, OR6S1, ZMYM3, SPATC1L, KCNH7, CHD3, SNX6, VTN, SUN2, GALNT17, CHRNE, MMGT1, C1orf115, CIROZ, EXOSC6, CD8B, TAS2R9, SLC10A7, TEFM, SNX13, PROM1, CCT6B, NRN1, TMEM254, NPHP4, DIP2C, TRIP11, TOR1A, KRT37, CYB5B, PARP1, HDAC9, ATP6V0B, PELI3, SIRT5, THAP1, CGREF1, NOVA1, RIN3, TIAM2, USE1, OR5AP2, TMEM245, COMMD3-BMI1, GAB4, DENND5B, CCM2L, PERP, CEP350, GP1BB, FAM3B, TAS2R60, CYFIP1, FASTKD3, NCOA5, AKAP11, TFPI, MINK1, CYB561A3, CCDC90B, SIN3A, RPS29, C10orf95, STXBP3, POC1A, CYP2D6, UPK1A, RPS2, KRTAP25-1, LZIC, TRIM3, MAP4K1, WBP1L, CFAP119, CYP2S1, AP1AR, BNIP1, PPP1R12C, NXPE4, SNCB, PAK6, SLFN12, TANGO6, TRPC5, BNC2, SLC10A4, KLHL8, CEL, OR4N2, C1orf21, OTUB1, L1TD1, ACSM4, NUDT22, HSF5, OR6C74, PABPC1, LZTS1, ATG101, MFSD6L, PRICKLE3, CCDC169, JUN, FMNL3, CAMK1D, CCL3L3, DCTN4, SPIDR, APOB, OR7D2, PRKCB, PBXIP1, IGSF5, OAF, PPP1R12B, CDKL2, RBBP4, CALM2, GTF2E2, PARP10, FHIT, AKNAD1, SMURF1, TXNRD3, P3H4, C2orf69, SPATA31A3, NCMAP, MACROD2, AR, CHRM3, CLPSL2, TOP3A, OR1S1, FAM219B, STX1A, HNRNPA1, GDF11, CCL8, PPARGC1B, PANK3, URI1, GIGYF1, CAMSAP3, OR2Y1, KRABD2, PRX, SCIMP, FHL3, TNKS2, PAGE1, H2AC4, SPAG17, IL38, AAGAB, ZRANB3, FUT7, F2R, ZNF667, P2RY4, UNC5A, ZSWIM7, CXADR, TTC39B, OR10G7, IL1R2, CYP4V2, CPO, KNCN, JAZF1, HP1BP3, NXF3, HNF1A, VCX2, ADAM21, ZNF680, HS3ST6, ZNF558, FAM47C, HINT2, GABRB1, CYYR1, PEX10, IRGQ, GPX5, SPNS2, MYNN, SUPT20H, OR6C1, CFAP410, TRIM35, IQCC, OR10V1, B3GNT4, TTBK2, BICC1, RXFP3, TAF12, NR4A1, PKN3, KLHL29, ZBTB7C, PTPRN, FBXO40, KIAA1328, CCIN, PROKR1, CMAS, ALG3, RXFP1, ST8SIA2, VN1R4, BICDL1, ALG5, TMF1, CFAP251, MACF1, SLC35A1, PLEKHM3, GRAMD2A, ANXA6, CSTA, NXNL1, DNAAF9, ERVFRD-1, LMBR1, ZP2, ATP6AP2, SMAD2, ACAP2, OR4P4, IL36RN, SAMD10, OR52B6, PHGDH, IGSF23, ALK, RIT2, COL4A2, ZNF630, USH1G, IFIT1, PLAC8L1, HNRNPDL, PTPN22, GABRA4, CETP, TRPM8, SIGLEC14, DPEP1, OTULIN, SMIM29, OR14C36, SKIC2, POU2AF1, DVL1, CIMAP1B, TIMP3, FOXI2, FGL2, ETS1, MICALL1, PNPLA8, CLEC5A, OR2B6, ARHGEF5, SLC25A41, CAV1, TSPAN17, MIS12, STXBP4, KIAA0753, A2ML1, CRTAP, REXO2, PCDHGA3, OGDHL, USP2, CS, CLU, ACTG2, EDF1, EHHADH, S100A2, ELP4, HDHD3, TRMT61B, CILP, SFT2D2, BRINP3, SLC12A3, COBLL1, CORO1A, MMP13, PURB, AKAP19, PUSL1, PRAC1, IL16, SLC9B2, STIMATE, RAB1B, OR3A1, TCN2, MMP3, SPHK1, OR51M1, DLL4, DAPP1, ITIH2, NFKBIB, NOL4L, TNRC18, SURF4, MAN1A1, FER, DEFA1, BMX, STAU1, PPIP5K2, SOCS1, GALNT1, ZNF524, THEM4, SERPINB1, COLEC11, TPD52L3, BCL2A1, KPLCE, ZNF445, DCHS1, PTCD2, MAPK1IP1L, FAM228B, TRPT1, SLC9A5, CMBL, SOWAHC, XAGE2, SERINC1, GPD2, COX5A, TMEM100, SLC4A10, CHMP7, RPUSD1, MEF2D, HOMER2, GEMIN7, AK1, FOXF1, ZMAT5, HSDL2, PIGN, ROGDI, CYB5R2, SEMA3A, HRC, BTBD8, ATF6B, FAM167A, IL1R1, RTL10, RUNX1T1, ATP6V1B2, TRAM1, MAD2L1BP, H4C4, LEMD1, CES4A, FLRT3, CCKBR, TBC1D20, HEATR4, RNF220, NFE2L2, RESF1, FAM228A, FUCA1, FXR1, PITPNM2, EGR3, CTSK, EMP2, MOBP, ST14, MYBL1, ZNF529, MLST8, ZNF709, DCDC1, OR2T2, MORC2, SERGEF, FNDC4, NCOA1, SLC1A7, ADGRG1, RDH13, SI, HDAC1, RAB11FIP2, ADAM28, NAB2, MTA2, PCLAF, ADAM30, FOXO4, YPEL2, SLC25A27, CTH, GNAS, CFAP65, TPSG1, ERGIC2, ZCCHC9, FAM217A, CD81, EFNA4, WDR93, OR5H6, POU4F3, ZHX2, POLE, LDAF1, ACBD5, HPS3, ZFR, RCCD1, FSTL1, ROS1, STX5, SH3GLB1, BARX2, HAS2, LAMB4, WIPI1, ASIC3, GGCX, TIGAR, SLC41A1, ASAP2, UPK3BL1, ATF3, UBE2J2, ZPBP2, WDFY2, RAB5A, RNF144A, KDR, OR1L4, LCE2A, ZNF14, SPEF2, CCDC92, CXXC5, MMP12, EZH1, GPRASP1, MAGEA6, AGTRAP, JAM2, FBXW10, CDHR3, TMEM203, YTHDF2, STMND1, LRRC8B, STRA6, PTAR1, TENT4A, TEAD3, RAB11FIP5, MRPL17, IGFL2, PNMA1, CLEC2D, PDK4, NIPAL2, NCBP3, TMEM235, CTTNBP2, SPAG11A, AKIRIN2, FAM216A, ADAMTS13, TK2, APOA4, ANGEL2, SAA2-SAA4, DBNDD1, DHDH, KLF2, C1orf162, FBRSL1, ALG9, POC1B-GALNT4, CNOT6, BOD1, CCDC150, ERP29, ZNRF3, KCNH4, ANKRD29, WARS1, CHAF1B, SPATA18, LCE1C, C1orf94, CALHM1, ZNF177, STX1B, SNCAIP, H2AC17, ARL4C, ACVR1, NDRG3, IQCK, VRK3, HSD11B1L, ADGRE1, SLC50A1, CADM2, MYL7, PRKG1, LYG1, ATP6V1H, TLR10, NAGLU, SIVA1, NUDT5, CHFR, HLA-G, CRHR1, SIAH1, IL17RA, TRIP12, CCSAP, RABGGTA, KLK4, PKD1L3, PIEZO1, RDH5, TSPAN7, ZNF875, DNAI1, ZNF287, ANKHD1-EIF4EBP3, UBXN7, H4C15, MBD3L2, KYNU, NEURL1, MYBPH, CCL15, CDC42EP3, PIK3R2, MBOAT4, TDRD3, ROCK2, RBM19, DHRS4, DENND2D, OR2T8, ADGRD1, NDUFS8, MYADM, PADI3, KPTN, TMEM176A, CCL3L1, NUDT16, ST8SIA3, TMX3, FOXB1, POM121, KYAT1, PPARD, CARF, LEPROTL1, KLRG2, PLIN4, OR51T1, MEDAG, ACKR3, FANCF, NPAP1, NXT2, CDADC1, NSUN3, AEBP2, GNL2, EDEM3, HSPA12A, ST6GALNAC3, RNFT2, OR10A4, CRAMP1, OR2J3, ATP9A, ASXL1, CRELD2, PRXL2C, PCDH12, LCE3D, LRIT1, GRIA3, OR5P3, ATP6AP1, RRP8, WDR7, TNFSF13, DNTT, SPATA31C2, HDDC3, MSX1, CSGALNACT2, DUSP10, OR2G3, LRRC8C, PLCH1, MTPN, TNFSF10, GUCA2B, TMEM106A, TTC34, MAPK10, ATF1, ZSCAN4, RPL41, ABL2, LPAR5, EEIG1, ATP6V0C, SLC30A4, KCND3, PSMD10, ZNF789, TRMT61A, TJP1, COG1, ZG16B, ASB1, TICRR, VPS45, STAT3, PRY, AACS, TAAR1, FOXJ1, COMMD6, ACAA1, VPS35, BRMS1, DPYSL4, LY86, THUMPD1, TXLNA, IER2, PEAK1, SFRP4, MPPED1, COL27A1, ATP6V0A1, IFT172, LBX2, FCHSD2, VCAM1, MKNK2, PIK3R6, C2CD4C, BLCAP, ZNF225, RHPN2, NT5DC3, ZNF700, RGPD1, PAQR3, SLC13A3, RAG2, TMED9, ARMC2, DDI2, RBM47, CXCL5, TMTC3, ACTL7A, MTHFD2, VPS26B, TMEM86B, TUBAL3, CLEC14A, PRY2, RFFL, RLN2, VMA21, WNK3, DOCK3, SNX21, DHX38, TRIP10, COMMD8, GPBP1, GRINA, TJAP1, TMEM89, SPANXB1, ZNF155, CSRP2, PRICKLE4, RB1, COL2A1, PAGE4, LAMA4, GREM2, DPM2, SELENOK, DCST1, TSPAN16, OSBPL10, PRKCZ, PAK1, ZNF732, TNFRSF18, OCIAD2, SMPDL3A, H4C14, SLC22A11, DIS3L, EFEMP1, DTX3L, GTPBP3, NPR1, OR8H3, IFT43, NHLRC3, SLC4A1AP, ATP5PF, BCL6, BAHD1, BRD2, PLBD1, IGSF21, KCNF1, CXCL2, CRELD1, WEE1, KLF12, MAOB, HADH, C3AR1, ARAP1, ORC4, TUBB1, CD109, HOXC5, C2orf72, MED24, COMMD7, ZGLP1, OR2AP1, LAIR2, IL13, RNF133, A4GALT, TRIM43, AGTR1, GART, FGFR1OP2, TSPAN15, PPP1R26, FRAS1, CEP20, ACTRT3, S100Z, DONSON, GRHPR, UBR2, HSPE1-MOB4, CNRIP1, NEK10, KDM5D, IRX4, LSM6, CPNE8, HSPA1B, YIPF6, ZNF625, DNASE1L1, PKIA, ANKRD53, DCLK3, CD55, ASXL3, TMEM74, RPS12, MSL2, TLL2, CSNK1G2, BRDT, DEFA3, TAS2R20, CCN2, ARID4A, SKIDA1, TSKS, XKR8, ZNF705B, H4C7, OR9K2, DOCK1, SEZ6, PRKCE, OTUD1, LRRN4, SVOP, DYNAP, GNE, KRT80, TRIM64C, C8orf33, MICOS13, RBMS1, CGA, USP4, PTTG2, SPINK9, SLC30A10, MT4, PARM1, B4GALT5, BCAN, CREBZF, TRPV3, SLC7A2, DPH3, ALG12, CYP21A2, MOB4, CA13, CNPY3, BTRC, RAB4A, PSMD5, PPDPF, POLR1E, PWP1, GLRA3, OR2T1, CLCN5, BMERB1, MISP, ABCA5, PRPF6, C4orf17, SOCS3, FGF7, DEFB4B, TMEM71, CATSPERQ, CDC37L1, SMLR1, CNIH3, GABBR1, THOP1, UNC50, LYPD6B, SLC12A4, DCLRE1B, CLPB, CRTC2, FMC1-LUC7L2, POLDIP2, ADCY1, PLEKHB1, SLC16A3, SEPTIN12, TIAM1, SPTA1, EPHA8, GRM8, PRR9, SF3B4, RIPPLY3, EMX1, FADS3, MYL11, GRIN2B, CFAP46, ENOPH1, CELA2A, MAPK14, COMMD3, WHAMM, GADD45A, NDUFB6, MIS18BP1, FOXD3, DEFA1B, SDR39U1, STOML3, H4C1, CD5L, TRPM7, NEUROD2, NFE2L3, DUSP12, PLPP4, BBS10, S1PR5, PHIP, TNFRSF17, ACSM2B, MRTFB, PSG8, ZNRF1, CD4, JAGN1, JDP2, FANCC, TRIM43B, C2orf76, TCAF2, MBD3L1, CIBAR2, OR52N5, HSPA1L, CARD11, H4C8, NT5C2, PCP4, UTF1, IHO1, GSR, TMEM221, ZNF91, ZNF93, SHMT2, ADAMTSL1, HAPSTR1, GYG1, CFAP95, VCX, OSR2, PYM1, HSD17B3, FAM131B, IGF2, TRIM77, MRPS5, OSBPL2, GP9, ORMDL3, TNNT3, GSG1, BTNL8, OR9G9, DEFB1, CBY2, DGKD, APIP, CASP8, PGM3, ALDH18A1, RNF125, HSFX1, B3GAT1, TSPAN33, ZNF16, ADRA1B, OR5I1, TBC1D28, TMPRSS9, NET1, ERN1, TEX19, ACSL5, TBC1D1, ZNF385A, BLZF1, AMPD1, MYT1L, PYY, PDE11A, KCNK5, IKBIP, CFAP141, RNF223, ME1, RNF10, ULBP3, IFNLR1, KLF15, RNF183, RNF39, MARCHF8, GPR87, ZNF286A, TOX, LAT2, ERBB3, CCL5, PCNP, ITGB3, ORMDL2, SLC44A1, BUD23, FBXL19, KRTAP5-2, ACBD3, MT1A, PUS7, ZNF490, CD163, HIVEP2, PLEK, SERPINA6, FFAR3, QDPR, FBXO8, SUCNR1, HMOX2, RNF152, CCM2, SLC4A8, IQUB, RASEF, PALM2AKAP2, TP53BP1, ENPP2, MPP4, DAB2IP, RAMAC, ADGRF5, C20orf202, LAMP3, IPO5, HTR2C, NKAPL, YIF1A, RPL22, DEFB119, KANK1, JAG1, ZNF664, CRADD, NEUROG2, WDR86, SGK1, MBLAC2, PLPPR2, ANKRD36, CIDEA, SH2D3A, ENTREP3, OXGR1, PYDC1, TPCN1, TRIM23, DTD1, LMNB2, MTDH, LGALS8, AUNIP, ATP6V0D1, OBSCN, ARHGAP44, VWA5A, HAMP, KRT1, MAPK1, TIRAP, GTSF1, ARHGAP19, UBALD2, TRUB1, ACER1, SLC12A2, SYTL2, KRTAP22-1, GSC, TM6SF2, FCAR, DOK5, HYAL2, LYZL4, ACADSB, SHC3, UNCX, DYNLT4, FAM131C, PTPRN2, VPS54, CBX6, SLC35A2, MKLN1, TNRC6B, ADGRL4, AHSA1, SSTR1, C19orf67, NKAIN1, GCLC, GPR37, AFG1L, FOLR1, LMNB1, MME, ADH6, KIF23, FLYWCH2, CFTR, SIRT2, OTULINL, IZUMO1, CCNI2, EFNB1, PTPRB, CD48, TFF3, POPDC2, TMEM209, KPNA7, BEX3, MICB, APLN, KRTAP1-4, MIPEP, PLAC1, C6orf15, BLOC1S6, CD200R1, ZKSCAN3, ANGPTL1, STIMATE-MUSTN1, FURIN, PPDPFL
Column: NIHMS961948-supplement-2.xlsx-Rd2_by_Gene-Table_S1_sgRNAs_and_Genes_Enriched_Post_H5N1_Selection
Caption: gene (sialic acid transporter) ranked highest and demonstrating representation by all 3 independent sgRNAs (**Table S1**)

Genes (456): PLPBP, JAG1, KCNB2, USP17L10, PSMB9, UPF3B, OR9I1, LRRC8A, WDR54, OR2T1, GALNT17, SLC35A1, IFNL4, PCLAF, SAA2-SAA4, KIAA1328, FER, KLHL8, TRIM77, ATG101, JAK2, BMX, AGFG2, SIRT6, PHLDA2, CD226, ZNF417, HERC6, YPEL2, LCE3A, CCDC169, SLFNL1, EMC6, PCP4, APTX, LZIC, CREB3L1, CD8B, KANK1, ATP6V0A1, CIC, CCT6B, PKD1L3, FRMPD1, LY86, CDHR2, MAGEF1, ZNF875, PIWIL3, MND1, IGF2BP1, FASTKD2, MSL2, RIT2, PSG11, ARAP1, IL3, PSMG2, MBD3L1, PRKG1, POLDIP2, ATP6V1H, TRIM23, ROGDI, MAML2, KLC4, ARMC2, TSFM, PRDM11, ALK, TMPRSS11F, DOCK8, NFE2L3, EZH1, ACTL7A, DIP2C, SNCB, LCE4A, CXCL2, ATP6V0C, VAV3, ZNF280B, UQCR11, RGS13, MAPK8, GABBR1, OR2J3, SFMBT1, SLC15A4, IGSF5, MCF2L, USP46, COL27A1, ATP6AP1, DEFB127, RAMAC, NOMO2, SHC3, POLD4, MINK1, KCNH7, CGA, BORA, TSPAN7, CPS1, OR51B6, CMC4, STAT3, ATP7B, H4C7, SLC1A7, ATF3, PGAM2, ADGRD1, PTAR1, S100A10, CEP350, BLM, TBCA, PLXNA4, TBC1D1, PRKCZ, MICOS13, POLM, RBM47, VN1R4, FHIT, LLPH, MIGA1, MTPN, TUBAL3, PROKR2, ABCG1, ATP6AP2, CRHR1, NOMO3, CCL3L1, EBF3, CAV1, LEMD2, IQCB1, KLHL10, PCDHB3, MRPL16, ZNF510, C1QTNF9B, SDCCAG8, USH1G, REXO2, UBE2J2, PLAC8L1, EMX1, OTUD1, CMAS, BTRC, DCUN1D4, TAS2R9, GADD45A, OR9K2, CRYZL1, MIPEP, ZFYVE27, POC1A, F7, TRPV3, PAK1, GANAB, DNAAF3, ERP29, RAB26, GP1BB, RPUSD1, ZNF705B, COMMD7, BNC2, HTR2C, LRIT1, DNASE1L3, PPIC, ORMDL2, ZNF23, ZNF625, FBXO31, DHX38, FLRT2, TPCN1, MT1M, PLIN4, PRKN, EMP2, PDE1B, LRFN4, EDF1, SEPTIN6, UNC50, OR4K13, H4C1, VMA21, LOX, AJAP1, ZNF445, RPL41, PRICKLE3, CLEC14A, DNAH2, OCIAD2, S100Z, PIAS3, NKAIN1, TM2D3, NAA35, TSPAN16, CCDC51, RABGGTA, ATP6V1G1, OPALIN, MATCAP1, KLHDC7A, FOXO3, YTHDF2, OSBPL10, EIF2AK2, CSGALNACT2, KRTAP1-4, STXBP4, PZP, OR6M1, STX1B, OR2T2, TMEM71, ESRP1, MACF1, OR2T8, APOB, NXT2, COX5A, BNIP3L, USB1, DNAJC16, IRX3, FAM217A, SOCS3, FMNL3, GTF2H2C_2, GABRB1, H4C8, CBX6, FST, ADAMTS2, HADH, SLC9B2, FAM185A, PLEK, EP400, TRIM35, PACSIN1, THYN1, NKAPL, KISS1, B3GAT1, CHKA, COMMD6, C6orf15, MMP24, GOLGB1, ATP6V0B, DNAJB7, ACADSB, HNF1A, XKR8, ZG16B, PARP10, COL15A1, RECQL4, CDKL1, PDGFC, TMF1, HSDL2, RBM44, ABL2, FAM170B, SQOR, PRAC1, IFIT1, DUSP12, SUPT20H, BICC1, ZNF667, KHDRBS1, CDK20, CHD8, GDF11, PIGN, KRAS, TANK, FAM167A, FCHSD2, OR8D2, LYPLA2, NOMO1, VPS8, CLK3, ZNF334, EXOC4, RASGEF1B, ITGA11, FURIN, UPK3BL1, PRR5L, B4GALNT4, AHSA1, FAM131B, FHDC1, POLR1B, HSPA1L, PAK4, NEUROD2, PPP1R14B, VMA22, DEFB128, PTPRR, RBMS1, ZFAND2B, IL13, GLIPR1, CHSY1, A4GALT, CD81, ZKSCAN3, LGI3, SLC35A2, RIPOR3, APOBR, BCL2A1, MIEF2, TNRC6B, AFG2B, NCBP3, TMEM18, DTD1, SHISA2, CASQ2, ATP6V1B2, BCL9L, OR5AU1, ASTE1, IQCF5, DOK5, MED23, PPP1R12C, LEPROTL1, ASPHD1, NSUN3, SLC25A27, OR14C36, PLPPR2, TBC1D28, C4orf17, HARS2, VMA12, CYB561A3, MAPK1, SDR39U1, PAK6, GRM8, FOXI2, RNF10, CS, C16orf86, ADCY1, DPM2, ZNF8, LIG3, PNPLA8, CARF, FOLR1, PRY, ALG5, HSD11B1L, MAPK1IP1L, ZNF616, DUSP10, VPS11, TMTC4, DCAF8, DIS3L, CCL3L3, SACK1G, MED12, S1PR5, IER2, CXCL5, LEMD1, PRR7, NUDT16, KCNK5, FOXK1, ZNF287, HAPSTR1, TMEM235, JDP2, BCL6, HS3ST6, C8orf33, ALG3, AACS, PLBD2, SMIM18, IQUB, TSSK1B, PLEKHB1, AEBP2, CCDC157, GRID2IP, GRAMD2A, ALDH8A1, HACD4, INSIG1, CPA6, MSANTD4, GLRA3, THEM4, JTB, LAIR2, MCRIP1, KPNA7, S100A2, OR2A5, MSX1, TMED9, DRC9, TAF1A, TRIM49, GTF2A1L, ATF1, KLHDC7B, LHFPL1, PRY2, C2CD4C, KCNV1, GNE, PRR9, CCDC92, NPDC1, UBXN7, SNX21, VWA8, CCN2, WDR7, G3BP2, MMGT1, TMEM176A, SPATA31A3, ONECUT2, KRTAP6-3, FAM216A
Column: NIHMS961948-supplement-2.xlsx-Rd5_by_Gene-Gene
Caption: gene (sialic acid transporter) ranked highest and demonstrating representation by all 3 independent sgRNAs (**Table S1**)

Genes (110): RBMS1, MAGOHB, C22orf42, ACADSB, RPL24, PRELID3A, KRTAP6-3, SDHC, HARS2, CD164L2, AFF2, TMPRSS3, S1PR5, KAT6A, CBX1, TUB, TMEM202, DIP2C, DCUN1D4, EDF1, HOXB6, NOAZFP, DEK, GSTM2, FOXI2, OR51B6, TOR1B, ACAA1, CIC, TMTC4, POLR2F, OCM, JAK2, FAM131B, HVCN1, SIRPG, SNX8, ZNF491, IQCF5, TMF1, IZUMO2, PIAS3, IFT25, LEMD3, IQCE, GMIP, ATF3, ETFDH, BEND2, DNASE1L3, CELA2A, CRHR1, RASGEF1B, MKLN1, GOPC, H2BC12, C2CD4C, BCL6, HSPA4, ASB12, DEFB127, GOLM1, ARG2, IRX3, RIT2, FHL2, CPS1, PRR30, CHSY1, CLN3, SHC3, OR10Q1, KLHL10, H4C7, PDE1B, ADAM29, KRTAP4-5, DNAAF19, MROH7, GRAMD2A, PLA2G3, FAM217A, ADAMTS2, MMP24, LCE3A, PROKR2, CGA, ZNF616, H2BC26, PZP, MINK1, PIGN, VAV3, TNFRSF1B, NXT2, GABBR1, OR2T1, BNIP3L, TSSK1B, TRIM23, GDF11, OR9I1, EXOC4, THRSP, PPP1R12C, FAM170B, YPEL2, SLC35A1, FAM185A, PLEK
Column: NIHMS961948-supplement-2.xlsx-Prelim_Rd5_by_Gene-Gene; NIHMS961948-supplement-2.xlsx-Prelim_Rd_5_by_sgRNA-Gene
Caption: gene (sialic acid transporter) ranked highest and demonstrating representation by all 3 independent sgRNAs (**Table S1**)

Paper: PMC5939577 (part 1 of 3)
